Paper: PMC7809753
Gene lists read by software from the paper's tables and supplementary files (Rummagene). Names were converted to human gene symbols, whatever the organism studied; row order is not kept.

Column: 12935_2021_Article_1746.nxml--Gene
Caption: (Quanta bio, Beverly, MA, USA) using 150 nM forward and reverse oligonucleotide primers (Table **3**)  RT-PCR primersENT1ENT2ENT3CNT3dCKCDANDKPN-IBCRPMRP1P-gpBCL2BCLX(L)MCL1CTSDATP6V1HMSMO1HMGCRCADCTPSUMPSGARTTSDHFRRFCFPGSGUSB
Genes (19): ABCG2, ATP6V1H, BCL2, CAD, CDA, CTPS1, CTSD, DHFR, FPGS, GART, GUSB, HMGCR, MCL1, MSMO1, SLC28A3, SLC29A1, SLC29A2, SLC29A3, UMPS
